Paper: PMC10807717
Source: Rummagene, which extracts columns of genes from supplementary tables. Genes are given as human symbols even where the study used another organism, and not in the table's order.

Column: jciinsight-8-173549-s152.pdf-0-Chemokines
Genes (10): CXCL16 CCL20 CXCL1 CXCL2 CXCL13 CCL2 CXCL10 CXCL5 CCL8 CCL7

Column: jciinsight-8-173549-s152.pdf-1-Gene_name
Genes (25): CXCR2 CXCL5 CCL2 CCL8 CXCL10 CCR5 CCR3 CXCL13 CCR1 CCR2 CXCR3 CXCR1 CXCL1 CXCR6 CXCL2 CCL20 ACKR4 CCL7 CCR4 GAPDH CCR7 CXCR5 CXCL16 CCR6 CCR8

Column: jciinsight-8-173549-s153.xlsx-Figure_8B-Figure_8B
Genes (11): CXCL2 CCL20 CCL2 CCL7 CCL8 CXCL10 CXCL1 CXCL5 CXCL16 CXCL13 CCL21

Column: jciinsight-8-173549-s153.xlsx-Figrue_9B-Figure_9B; jciinsight-8-173549-s153.xlsx-Figrue_9C-Figure_9C
Genes (14): CCR3 ACKR4 CXCR1 CCR8 CCR1 CCR5 CXCR6 CCR2 CXCR3 CCR4 CXCR2 CCR7 CCR6 CXCR5
